Paper: PMC8484693 (part 1 of 3)
Gene lists read by software from the paper's tables and supplementary files (Rummagene). Names were converted to human gene symbols, whatever the organism studied; row order is not kept.

Column: mmc6.xlsx-Perivascular_cells-Table_S5_Differential_gene_expression_analysis_of_perivascular_cells_compared_toPMCs_and_of_immune_cells_compared_to_all_other_cell_clusters
Caption: See also Figures S2 and S3 and Tables S2, S3, S4, and **S5**  Table S5. Differential gene expression analysis of perivascular cells compared with PMCs and of immune cells compared with all other cell clusters, related to Figure 2
Genes (46): CSRP2 ACTG2 CRIP2 MTHFD2 ARHGAP29 COXFA4L2 PDLIM1 GUCY1A1 MFGE8 LBH DEPP1 MT1M COX4I2 ADIRF CD44 VIM BCAM RGS5 SNCG TAGLN SORBS2 STIMATE-MUSTN1 C12orf75 TINAGL1 FXYD1 PLN ARPC1A MUSTN1 GPX3 CRIP1 NTRK2 IGFBP5 NOTCH3 MT1E RAMP1 HSPB1 TPM2 GGTA1 TPPP3 DES ECRG4 ID3 RERGL DSTN CCL2 CAVIN3

Column: mmc6.xlsx-Immune_cells-Table_S5_Differential_gene_expression_analysis_of_perivascular_cells_compared_toPMCs_and_of_immune_cells_compared_to_all_other_cell_clusters
Genes (356): BSCL2 TUBG1 TUBA3C TSC22D1 RPS14 ZPBP SMC1B RPL31 UAP1 KPNA2 TMC6 NCOR2 KLRB1 KLRD1 EEF1A1 SERPINE2 GLUL IGF2 PSMB9 ALOX5AP NR2F2 RGS1 CBX1 DYNLL1 GSN TIMP1 RPL39 CD44 RPL19 CD7 TIMP3 HLA-C DOK2 HLA-E GZMH LSP1 PTN FXYD5 OCIAD2 RPL17 UBL4B CXCR4 OBSL1 RPL36A CD8B INCA1 RPL30 APH1B CCL5 PPP1R18 CAV1 GSTM3 RGS10 FXYD6 SCML1 TRAF3IP3 LCP1 GPSM3 NFKBIA CALD1 H4C3 B2M OSR2 FMR1NB NKAPL CATSPERZ COTL1 RPLP2 CD53 CCND3 VAMP8 ANKRD7 DPEP1 SH3BGRL3 IFI27 PDCD5 RPS27 EIF5 PTPRCAP XCL1 TPM1 UCP2 STK17A IL32 VCX3A LIMD2 TUBA3E DCUN1D1 GIMAP7 PSME1 SMOC2 HORMAD1 CTSW SYCP1 IFT22 HLA-B C5orf58 MYO1F RPL37 CNN3 ACRBP RPL11 PPP1R14A HCLS1 SIT1 GZMK CAVIN3 RPL28 IFITM3 RHOH RPL27 RPL27A NR4A2 PTGDS SPARCL1 SPARC SRGN TSHZ2 IL2RG CCL4L2 TEX101 SYCP3 IL7R TCEAL4 COL1A2 PDXK PLP2 COXFA4L3 ZCWPW1 TPM2 DUSP1 PSMB8 VCY SPATS1 GAGE12H TPM3 SERF1A CLEC2D PIK3IP1 RAC2 GAGE2A CD3E ITGB2 DSTN EMB RPL13A CD247 SMC3 MGP C1R TMSB4X MATK CD37 IKZF1 GAGE12J GAGE12C FYN RPS26 MAEL SFRP1 IZUMO4 MYH11 TIMP2 FYB1 SCCPDH ICAM3 PLPP3 RPS16 KLF6 PTPRC VCX IGF1 TSPAN3 RPS3 MYL12A LDHC CCL3 CORO1B RPS2 GAGE12F VCX2 CKB SPINT2 DDIT4 GZMM ANXA1 CD3D CST3 SPATA22 HSBP1 CD52 TSTD1 EXOSC7 PHF7 LTB CRIP1 RPS19 SERF1B PFN1 ACAP1 TUBA4A SEPTIN1 FHL2 GADD45G CD2 CALM2 TCP10L TUBB4B RARRES2 PLAC9 IFITM1 RNF114 DUSP2 RHOB PRSS50 CCT2 C1S PRSS21 DLK1 APOD RPS28 MLF1 RPS27A MEIOB RPS15 DCN ARPC1B RPL21 RPL26 RPL32 GAGE12E COL1A1 RPL6 CCN1 LCK EVL GOLGA6L2 ZFP36L2 GMFG GSTM5 RPS15A PTPN7 HCST SPINK2 IGFBP7 RPS10 GIMAP4 CCDC34 PPP1CA CD3G BTG1 PLAAT4 CCL4 GAGE13 CD27 ARL4C BIN2 RPL23A APOE CXCR6 C5orf47 KDELR2 PROCA1 ARHGDIB EEF1D RPL9 RPL34 RPL14 PRR13 RPL13 PAGE2B LAPTM4A NKG7 HLA-A NUPR1 GYPC RPS21 KRABD1 IGFBP6 ROPN1L TMSB10 GNLY APOBEC3G TBC1D10C TEX30 MYL9 MEA1 PPP2R5C NPC2 FCGRT CFL1 COL6A2 CYTIP CD8A TUBA3D VCX3B CAVIN1 IFNG PRDM1 CLEC2B CST7 RHEB PENK CLIC1 CABYR SLA ENG C8orf88 PRPS2 TNF GPR183 ISG20 PRF1 CD69 EVI2B GZMA ADIRF REXO5 RPS29 SPA17 IGFBP5 RPL10 SFRP4 CLEC3B FAM229B TXNIP CKS2 ABRACL CYBA LAPTM5 SPOCK2 RPL41 HLA-F MYLK STMN1 LY6K BEX3 ID2 FKBP2 YWHAE EMP3 STK4 RCN2 TSC22D3 SELENOP XAGE1A ACTB SERPINF1 CD48 RPS25 CORO1A RPL18A S100A4 MORN2 TCP11 COPRS

Column: mmc4.xlsx-Undifferentiated_spermatogonia-Table_S3_Differential_expression_analysis_results
Caption: level between all the identified cell types, we performed differential gene expression (DGE) analysis (**Table S3**)  Table S3. Differential expression analysis results, related to Figure 2
Genes (409): MARCHF2 PFN4 COTL1 RPS10 MTCH1 ZPBP PGBDF TEX38 AQP5 KIF9 SH3RF2 GNB2 GAGE2A CBY2 RUVBL2 GPX4 ACTRT3 BRD7 FAM229B CAMLG LGALS1 PRM2 UBE2S PLPP2 BRDT ERICH2 TSACC FOS SPATA22 CMTM2 NOP53 NBPF10 GSTA1 CCDC54 VIM TMSB10 IFITM3 PFKP COXFA4L3 SYTL2 GADD45GIP1 MCUB SOD1 MEA1 GGN RACK1 SPAG6 GLIPR1L2 IRGC PSMG1 TRAP1 REXO5 CFAP90 ABHD1 ACTB TUBA3C C8orf88 CATSPERZ TNP1 SERPINF1 TMEM52 LRWD1 RPL18 TMEM225B RAB3B VCX3A AKAP19 FUZ FANK1 AKIRIN1 ODF2 TUBA1A CABYR EGR4 CD74 B2M XAGE1A C16orf95 TSKS TPPP2 CCDC110 RNF151 GSTM3 MORN5 CFAP53 CCNA1 JUN GTSF1 SPATS1 BAIAP2L1 NOSIP SPARC SPACA3 COX7B2 CCT6B DNAJB8 RPL31 ID1 RGS14 TRAPPC5 ITM2B LELP1 OAZ3 CIMIP6 CST3 CRISP2 CEP112 PCYT2 CENPU MARCKSL1 OBSL1 PCM1 CARHSP1 GSG1 BUD23 UTF1 LOC102724594 CLGN DCUN1D1 RPS2 SCCPDH FHL5 SPMIP6 DUSP22 MAP2K2 TIMD4 GARIN5A SELENOM POLR2J3 DNAJC21 TMEM210 SMARCD3 ADAD1 RPS26 KHDRBS3 HLA-DRA AURKAIP1 CFAP300 CCL3L1 GAPDHS MGP BANF2 ATP1A1 TRIM36 SPACA7 PHKG2 CFAP276 TPM1 LYAR MORN2 SERPINE2 DPCD JPT1 C20orf141 MS4A4E PIGN ACAP3 SPATA18 TSSK2 GARIN4 C1QBP CCDC70 NME5 TMEM270 PTGDS UBL4B SPMIP5 SPACDR NDUFS7 BOD1L2 PDLIM2 MYL9 RPL13A CETN1 CFAP36 ACRV1 C22orf23 HACD3 CAPZA3 TMSB4X TCP10L RANBP1 AMN1 C12orf75 SPATA3 SMC3 CRIP2 TEX51 USP1 FAM229A ASB9 C11orf71 HLA-DPA1 ARF6 RPS27 FAM209B ST3GAL4 CIMIP1 LCA5L SPATA6 RNASE1 NENF RBAK-RBAKDN GARIN3 RAC1 PITHD1 INSL3 C2CD3 HLA-DPB1 TUBG1 ZMYND10 CIMIP4 GK2 MPC2 UBE2E3 IZUMO4 CALD1 RPS29 EEF2 PCSK1N ANKRD7 RSL24D1 IGFBP6 NUPR2 CEP131 RPL4 SPACA9 IFT57 PDHA2 DKKL1 CFAP97D1 TMCO5A EPN1 SMCP IQCF1 SPACA1 TCP11 TTC29 CD63 LEMD1 FNDC11 ACTL7A C10orf62 SPATA17 H2AJ RPS4X PGK2 ATP5PF ROPN1 SRSF2 TIMP1 YBX3 DBI C1orf56 GAGE12E BRI3 ATP5IF1 VCF1 YBEY SMARCB1 ACRBP APOE ACTRT2 CCDC196 LDHC BAIAP2 SHCBP1L APH1B ROPN1L FMR1NB SWI5 DCN DYNLRB2 CHST12 RBM3 RPL41 U2AF1 H1-7 C1QTNF12 MRPS15 FTL KLHDC9 MRPL23 DLK1 GTF2A2 TEX35 PTTG1 RPL34 TAGLN OSCP1 JUNB PDXK NDUFAF8 CCDC42 CEP170 LYPD4 ILKAP SIAH1 CCDC136 S100A6 TMCO2 WFDC3 AKIRIN2 BPIFA3 NUDT14 DNAJC4 HMGB4 TPD52L3 NDUFAF3 SMKR1 ATP6V1F GAGE12H PRM1 SPINK2 CTAG1A SPATA4 SLBP ARL4A MLF1 CTAG1B RPL14 RPL36A PIERCE1 CDKN3 MISFA IGFBP7 HYAL2 WASHC3 TUBA3D CCDC91 DND1 RPL10L PROCA1 NRIP3 GAGE13 CDV3 C16orf82 ANXA11 EIF4A3 PTGES2 PCBP2 TSSK6 ALKBH7 PBK PCP2 DYDC1 SPATA46 DNAJC5B MYL6 ATAD1 RNF141 ACTL9 BOP1 DBF4 LRRC27 ACTA2 CFD YPEL1 CHCT1 BBIP1 TEX26 GUK1 C19orf84 ZNF385D SPMIP9 YIPF6 RPS8 NABP1 FAM209A C10orf53 SPACA4 HMGA1 GAGE12C CCNI COX7A2 SAP25 CCIN ENHO PPP3R2 CT47A1 DESI1 CLPB SPA17 PHF7 TSPAN16 TEX44 PRELID1 PIH1D2 CIMIP2A GAGE12J EIF3L TBL2 ROPN1B IFT22 PODXL2 ZPBP2 BAG5 RETREG2 NPB MAGEB2 GTSF1L RAC3 CALCOCO2 ACOT13 TMIGD3 ASRGL1 RPLP0 PGAM2 FHL1

Column: mmc4.xlsx-Diff_spermatogonia_Preleptotene-Table_S3_Differential_expression_analysis_results
Caption: level between all the identified cell types, we performed differential gene expression (DGE) analysis (**Table S3**)  Table S3. Differential expression analysis results, related to Figure 2
Genes (341): CATSPERZ FANK1 ALKBH7 CCDC42 COX7B2 NRIP3 RPL14 TNP1 GLIPR1L1 TSSK6 PAFAH1B1 RPSA MT-CYB TPD52L3 MISFA TMCO5A ACRV1 NOP53 EXOSC9 GID8 CHAF1A TSPAN16 PABPC1 SRPK1 SYCP2 RBM23 UBC NUPR2 SPATS1 PRELID1 RNF11 PITHD1 RPS10 FUZ FMR1NB RP9 FHL5 PSMD6 DNAJB8 PGK2 GAGE12E EPN1 TCEA2 PIGP CMTM2 NUCLEOLIN BBIP1 CFAP36 PIERCE1 APOE FAM209A PROCA1 C10orf53 PDXK CCDC91 ELAVL2 TAGLN U2AF1 MCUB STRADB RANBP1 RBAK-RBAKDN KLHDC2 MLF1 PGBDF MRPL23 CRISP2 CLPB SERPINE2 SURF1 TRIM36 TMSB4X GAPDHS CAPZA3 OAZ3 YIPF6 CETN1 TEX51 SPMIP6 PFKP MRPS6 KDELR2 XAGE1A TSSK2 SPACA7 NBN SH3RF2 PCP2 BAG5 TXNL4A WFDC3 IRGC CCDC7 XBP1 PLD6 TRAPPC5 TEX15 MYL6 MORN5 KLHDC9 ACTRT2 NUDT14 CCDC196 UAP1 MAPKAPK5 LDHC TMBIM4 SPATA4 CST3 HSP90B1 INSL3 GTSF1L SPAG6 RPS27 TMF1 C16orf82 GARIN5A ARL5A RAB5IF CBY2 CYC1 TEX30 MPC2 ARF6 COX7A2 RPL12 SPACA1 MT-CO1 ROPN1 SPATA3 KLC1 MORN2 DYNLRB2 ITM2B TMCO2 TMEM225B DUSP22 HINT1 RETREG2 GARIN1B GNAS C10orf62 SLBP AQP5 ACTRT3 TCP11 RPS26 AMZ2 MAP2K1 COXFA4L3 ILKAP CEP112 RAB3B ODF2 CLGN CRELD2 ABHD1 BRDT DBI GSTM3 KRT10 PRM1 PSMG1 H2AJ ACRBP LCA5L DESI2 SEPTIN7 DNAJC5B ANP32B TUBA1B GAGE12H GTF3A FTH1 C22orf23 ROPN1L VPS4A FAM174C PDHA2 BRCA2 CAST TSPAN3 SRSF9 STUB1 FHL1 NSD3 SHCBP1L ZMYND10 FAM229B ATP5IF1 DKKL1 INSIG1 GAGE12F ZPBP RABEP1 ACTL7A AKIRIN2 GADD45GIP1 CELF1 PAGE2B CIMIP1 ROPN1B SPINT2 VCX2 TUBA3E PRM2 RPS2 SPMIP9 CASP8AP2 DCUN1D1 MTCH1 HMGA1 MLEC NDUFAF3 HNRNPD SMAP1 H1-7 GCSH RPS20 OBSL1 TIMM29 BPIFA3 PGRMC2 CIMIP2A GAGE12C NAA20 ERGIC2 MT-ND2 PCBP2 UBL4B TCP10L IZUMO4 LRRIQ3 EIF5B C1QBP STARD7 MANF PSPC1 RCN2 SRRM1 GPX4 HES6 RBM17 SMC3 TEX38 PPDPF ASRGL1 BCL7B EIF4A3 CCDC136 CABYR DLK1 B2M GAGE13 POLR1D HMGB4 BANF2 MT-CO3 IGFBP7 AKIRIN1 PGAM2 CCDC70 SMCP PCYT2 VCX3A POLR2J3 C11orf71 ARL4A MT-ND1 MS4A4E HSP90AB1 CSTB CCDC110 MAGEA3 GSG1 CDKN3 SRSF2 TPPP2 UBE2E3 LOC102724594 CFAP276 GAGE12J ACTL9 NABP1 PHF7 PIH1D2 RPLP0 PIAS2 ADAD1 HLTF LRWD1 CCNI REXO5 CCDC85B MTDH APH1B FTL PTGES2 NDUFAF8 GTF2A2 SAP25 ISOC2 LELP1 GARIN3 MARCKSL1 PREB PFN1 BOP1 IFT57 ANKRD7 CIMIP6 ESCO1 BOD1 FOS UBE2S SPACA4 LYZL2 GAGE2A PAGE5 SPATA6 TIMD4 TSACC SPACA3 CRK POLDIP2 TMEM52 LYPD4 FNDC11 PPP3R2 C12orf75 GTF2E2 SPINK2 RNF151 CENPA TEX101 CHCT1 NME5 C16orf95 CCT8 ARF5 CCDC54

Column: mmc4.xlsx-Leptotene-Table_S3_Differential_expression_analysis_results
Caption: level between all the identified cell types, we performed differential gene expression (DGE) analysis (**Table S3**)  Table S3. Differential expression analysis results, related to Figure 2
Genes (502): CGGBP1 RPS8 DNAJC4 ZCCHC17 IER2 ASAP1 NAE1 DAZL TAGLN CT47A6 C10orf62 HLA-B AP3S1 DRAP1 UBE2Q2 CFAP97D2 APOE PLK2 GLUL PSMB2 PLEKHF2 CHGB FUZ NDUFS7 HMGA1 MICOS13 MYLIP MARCHF5 NOVA1 RAD9A RPL26L1 TUSC1 MORN5 SMKR1 CALM3 IFTAP HLTF MT-ND5 CATSPERZ SPATA24 JUNB MYL9 CIMIP4 PRPH PPP3CC SMCP RAB4A MYG1 CHIC2 VIRMA AKAP19 SYTL2 H1-0 CCDC171 GAGE12J SNRNP25 TMEM270 RPL10 GINM1 SPPL2A GAGE13 TSPAN16 ACTL7A TAF12 CFAP276 LDHA BOD1 DPH7 COXFA4 SACK1D KRIT1 RBBP7 TMF1 IFT88 DNAJB1 TXNL1 GGH ZNRF4 SRSF2 TPPP2 FAM209A CHID1 PABPC1 KNL1 RCN2 GARIN5A NUF2 CHGA TEX15 C14orf39 EEF1A1 DKKL1 NABP1 SPMIP6 PPP1R7 GOLGA8A TMEM59 TALDO1 PRSS38 EPB41L2 XBP1 HSPA5 GTF2H5 MLF1 FHL5 CENPK DECR1 MYDGF HERPUD1 VCX2 TIMD4 RUVBL1 RPS18 EIF4A2 SPINK2 TPM2 LPCAT2 PFKP MARCKSL1 PRIM2 ERP44 TRIM56 PPP1R16A BUD31 DYNLRB2 PCYT2 HLA-DRB1 INSIG1 PGK2 TPD52L3 FAM229B PRM2 RPLP0 MTDH HINT1 KLHDC2 PSMD6 SSU72 SPATA4 SPACA7 FMR1NB ERP29 IRGC FAM133B RPS12 ACTA2 DCUN1D1 RTCA GPN3 RPL14 ATP5PF IFRD1 ERICH2 GLRX3 PAM16 BOD1L2 ARPC3 GARIN1B PGAM2 BUD23 SPATA3 GAPDHS ACOT13 CLPB CTNNBL1 MIS18A SAP30 SNAP29 RBAK-RBAKDN PDXK CTSH CST3 CORO7-PAM16 SYCE3 CNEP1R1 MAPK10 CHCT1 ACRBP AKIRIN1 APH1B SLF1 PPP3R2 PPP1R37 BUB1B FAM168B NDC80 NME5 ZBTB35 HSF2 OBSL1 SNX3 TAX1BP1 FKBP2 MLEC TF LRRIQ3 ODF2 SAFB2 SCML1 MS4A4E H2AJ WFDC3 PSMB7 SEC11C CCDC70 SRSF11 LARS1 SPMIP5 TMCO5A RAC1 FBXO47 LTN1 PRIM1 PROCA1 RPS26 LSM14A GDPD1 TMX4 HPRT1 ROPN1B PGBDF MPC2 RPS20 RNF151 RAB3B NOMO3 DAD1 NDUFA10 TMSB4X ORMDL1 SPRYD3 YBEY TMEM116 GAGE2A TEX46 HSPE1 SH3RF2 C12orf57 VCX3A ATP5F1E TUBB GAGE12F SPESP1 FTL CFAP90 DCAF4L1 KDM4B CD74 CETN1 BTBD1 FTH1 PLIN5 EIF4A3 ARL6IP1 PDCD7 PSMA6 GAGE12H H1-7 NASP ARF6 RANBP1 DMRTC1 LTBP4 IZUMO4 MORN2 H2BW2 TSSK6 SWI5 H2AC1 HLA-A GTSF1L ANKRD31 IL13RA2 SRRM2 GTF2H2 MRPS6 ACTRT2 SPACA9 NARF CT47A1 GAGE12E MYT1L TSG101 ANAPC15 AKIRIN2 UBE2S CEP170 LOC102724594 RAD51C GYG1 DPEP3 MICOS10 OAZ1 ANKRD54 FAM209B BAIAP2L1 ROPN1L RPS2 CRELD2 ABCE1 CCDC54 ROPN1 ESCO1 IGFBP2 AGMO YIPF6 RPL12 PCBP2 CFD PPP2R3B NUPR2 UBL4B NUCLEOLIN SYCP3 C16orf82 PIGP RPL6 SMC1A CIMIP6 GSG1 PRR20A TEX38 PWWP3A NSD3 H2AZ2 SECISBP2 HMGB4 TUBA3E H1-1 EIF2S1 CYSTM1 VPS29 FANCI TMEM203 YPEL1 TRIM36 TMEM80 SMC3 BAG5 FNDC11 CRISP2 BANF1 CLASRP LRWD1 LMAN2 ETV5 NPM1 AQP5 TMBIM4 BCAP31 DTD1 TRA2B CDKN3 CCT8 TCEA2 UBE2E3 SLBP ATP5PO RNF11 PCID2 RPS4X MT-CYB SHOC1 SPAG4 U2AF1 PSMF1 LELP1 CNTRL DDIT3 DNAJC5B MRPL13 PRM1 CBX1 TERF2IP OAZ3 ACTG1 DMC1 ATP5PB CPVL CFAP97D1 ZCWPW1 DNAJB8 TSACC RBFOX2 TCP10L LAMTOR5 MAP1LC3B COXFA4L3 PPIA SAE1 POLDIP2 FAM229A TMEM165 DSN1 RPL3 RPL10A CMAS SPATA22 IFT20 HSF2BP PSMD1 GADD45B CMC2 UBXN4 LCA5L PRSS50 USP1 MAGEA9B UTP6 ANKRD12 C5orf24 DMRTC1B C2CD3 GAGE12C SLTM KDELR2 FAM217B STMN1 TNP1 CARHSP1 ACTRT3 PRPF38B PCP2 PXDN SMC1B TSSK2 DYNLL2 SMIM14 HAUS6 BCAP29 CLNS1A H2AZ1 TERB1 ACADVL PCM1 RRM1 RPL13A ZMYND10 TEX19 SPATA6 CHST12 VAMP2 PSMA4 FAM241A EIF5B GID8 TUBB4B EXOC3 MT-ND2 TMEM225B B2M CCDC25 PRSS21 PRDX4 KLHL7 MCL1 SRSF9 TIMM10 C11orf65 H3-3B IFT81 CIAPIN1 PNISR TP53TG3D SLC25A31 CAPZA3 RAD51AP2 P4HB ALKBH7 COX6B2 PKNOX1 CDCA8 TTC3 GPX4 CCT3 PTGDS PHKG2 HES6 TMCO2 RBBP6 C11orf71 CCDC18 SYCP2 H4C3 MAGEA3 ATP5MG SYCP1 CCDC196 BRCA1 RHEB SEPTIN7 PSMD11 TMEM52 CCDC91 SPATA9 CMTM2 IER3IP1 DPCD BCL7B PSMG1 TMEM50B PRAP1

Column: mmc4.xlsx-Zygotene-Table_S3_Differential_expression_analysis_results
Caption: level between all the identified cell types, we performed differential gene expression (DGE) analysis (**Table S3**)  Table S3. Differential expression analysis results, related to Figure 2
Genes (643): FANK1 GLIPR1L2 TEX44 PNISR DNAJB8 XBP1 MRPL13 BRK1 TP53TG3D CARHSP1 PRADC1 ARF6 CT47A11 FNDC11 CALM1 RAB4A MORF4L2 FAM229A MYL6 RPS4Y1 TTC3 ERICH2 C2CD3 PPP1R2C TMBIM4 INTS6 DYNLRB2 ACTRT2 MAP7D2 SLBP PHF1 CCDC70 EEF1D EEF1A1 IFT81 LYPD4 KLHDC3 LEMD1 NSD1 RBAK-RBAKDN SFPQ H2AC19 SLC25A4 PABPC1 HMGN3 TRIM56 PEBP1 MYG1 HSF2 CAPNS1 PRM1 MRPS6 PLEKHO1 MAGEA10 VMA21 SPACA1 PRAME MTX2 TAX1BP1 ABHD1 BOD1L2 IER2 MRPL34 DDX39A RPS10 YBX2 NSD3 XAGE1B SPINT2 REXO5 PIGN GAGE12F SBF2 KRAS FUZ MICOS13 SMCP CCDC196 RAB5IF C1QBP GAGE2A UBE2A SPATA46 XAGE1A C22orf23 DUT SENP5 TRAPPC12 IRGC SPMIP6 CHCHD6 OAZ3 CFAP97D1 STARD10 COX7B2 C16orf86 PROCA1 UPF2 GOLGA4 PIH1D2 FKBP6 FAM50A IQCF1 CHAF1A ITGAE CISD2 ACYP1 UBE2S HINT3 CUTC UXT ZFAND5 C10orf62 MRPL41 HMGA1 MICOS10 IZUMO4 ACTL9 MIEN1 UBE2T AQP5 TPPP2 TESMIN CCT8 LYRM9 CTAG2 SPACA7 PDXK PAGE1 AKAP12 CRISP2 SSR4 ARV1 MTRFR CYC1 TKTL1 ACRBP SRPK2 DBI H2AC18 ATP5IF1 PSMA4 SPATS1 CDKN3 MYL9 C1orf56 SPACDR C2orf69 SAC3D1 HMGB3 MAT2A POLR2I VCX2 YPEL1 EIF5B PSMG2 CIMIP4 SNAPC1 COX7A2 AGMO CCDC54 KHDRBS3 GPX4 TMEM52 MYT1L DRAP1 NFKBIB MARK3 DAW1 SPINK2 CARD19 KIF9 GARIN5A C12orf57 PCP2 PGBDF ZNF280B PLEKHF2 KDM4B GAGE12C YBEY UBE2C SFR1 YIPF6 HDGFL2 GTSF1L RTRAF ANKRD54 PSMA6 PRAF2 ATRNL1 CCDC91 TMCO2 CHST12 TRAPPC4 RAC1 POLR2J CIMAP3 TPD52L3 AAMDC FAM209A LRIF1 COXFA4L3 MRPL54 NUPR2 ACTL7A MAPK10 LRRIQ3 PFDN5 THUMPD3 SUPT16H VBP1 ERI2 UCP2 PTMA DYNLT1 TSSK6 WFDC3 LACTB2 NUSAP1 TEX26 TMSB4X SH3RF2 CST3 MORN5 KDM1A DNAJC4 HMGB4 ARL6IP1 C16orf95 SPATA18 BTG1 SSX3 RBBP6 ATP6V1H RPL10 EEF1AKMT2 NKAPL RPL29 ANKRD31 DDX25 TSPAN16 H1-7 TMED2 ARL5A SPACA3 TMEM225B RBMX SPAG6 TAGLN TSSK2 DYDC1 CIBAR1 NDUFB4 FAM133A EXOSC3 RPLP0 HMG20B ZMYND10 PGK2 ODF2 TF H1-0 NOVA1 TRIM37 CALM3 TNP1 GID8 ROPN1L PLAAT3 SPATA22 LDHC DCUN1D1 SMKR1 CIMIP6 PSMB7 CRELD2 C8orf88 MISFA PGP UHMK1 TSPYL2 SPATA4 TUBB STK33 SPMIP5 UBL4B ATP6V1F PSMB5 RAB3B INCA1 GNAS CAND1 PIERCE1 HSPA5 RPUSD3 HSPA2 SURF2 LYZL2 ACOT13 CLASRP KLHDC9 FAM162A RHEB RPS4X MAP7D3 TERB1 ROPN1 INO80C GYG1 DECR1 ITM2B PLA2G12A GLRX3 FBXO48 OBSL1 CMTM2 RPS26 PDCD7 BAG5 C11orf65 YBX3 SNX16 CCT5 IFTAP FHL5 BPIFA3 SPATA24 CFAP276 RCN2 SLTM RTN4 KNL1 RPA4 MYLIP VIM AKAP19 RNF11 KDELR2 TRIM36 UQCR10 AKIRIN1 HSPH1 CCDC74B CABS1 PWWP3A CAVIN3 IL13RA2 SMARCB1 DUOX2 IDI1 C16orf82 VCX3A GOLGA8B GGN SLF1 CFAP68 MT-ND3 PPP1R2B B2M CNOT11 ZNF22 CETN1 MAGEA6 SSBP1 CCT4 CATSPERZ CCDC7 TPM1 PSMD4 EFCAB10 TCP10L FAM229B RBM17 CFAP97 WDR54 PDHA2 FAM241A CFAP298 PHIP HES6 PPP1R7 H2BW2 TIMM29 ALG8 COPS3 BRI3 TEX51 EMD RPS2 APOE LRWD1 NSMCE1 MLEC VPS4A REXO2 HNRNPA1 TMEM210 MRPL36 RUVBL2 PCSK1N GTF2A2 OAT LYAR BAIAP2L1 RNF151 SHCBP1L MRPS15 LOC102724594 LARP1B DBF4 MRGBP CRK ATP5PF SRSF9 EBNA1BP2 MGP TSTD1 SEPTIN12 ACTB PSMD10 DYNLL1 SPATA3 CCNI MEIOB SCOC EXOSC9 YTHDF2 TUBA3C GPBP1L1 DNAJC5B WBP1 FAM168B PARK7 SNRPF MS4A4E PPP1R36 REC114 PPP1R35 RBFOX2 LYPLA1 PRM2 SYTL2 RBMXL2 PFKP FAM133B ARPC2 VCX3B LGALS1 OTUD6A FTH1 TYMS U2AF1 SRSF2 ETFRF1 ATP6V0C CCT6B ZPBP2 CT47B1 FLYWCH2 KRABD1 H2AZ2 NDUFS7 RPL7 SLC9B1 PHKG2 PPM1B NABP1 HMGB1 CHCT1 CT47A7 MPC2 EIF4A3 PRPH KLHDC2 INSL3 PRELID1 POLR2A ACTL7B HERPUD1 GALNS LSM14A GAGE12E TTC29 EHD1 C11orf71 RNF115 CT47A10 SELENOM TEX35 TEX38 ATP5PO TMCO5A FTL CHIC2 NKAP SYCP2 GBP4 ALKBH7 SCCPDH NUF2 CBY2 CLGN GLUL G2E3 PBK SMC6 GAGE12H HSF2BP TDRD10 GADD45G CNTRL PAGE2 RPL10L VCY H2AZ1 ZNF385D SOD1 NME5 CCDC42 CAPZA3 ZNF511 GOLGA8N CETN2 APH1B SEMA3E ACTRT3 EIF1AY MAP1LC3B DEK STRADB ASRGL1 TIMM10 GADD45B THOC3 C5orf52 LELP1 RBM3 PPP3R2 TNNT1 ROPN1B BOLA3 RPLP1 CIMIP1 CAMLG MT-CYB CIMIP2A PHF20L1 TSACC LRRC71 H2AJ HACD3 DNAJB1 CFL2 FAM53C C12orf75 ZBTB35 LCA5L GSG1 ARL3 FMC1 SYPL1 ISOC2 ANP32B DKKL1 MTDH NUDT1 TIMD4 CCNB2 INSIG1 COPS5 TEX46 TCTA TMEM165 GAPDHS PSMA8 TPTE LDHA MKKS RNF114 SRRM2 MRPL28 UPF3B H2AC1 STK31 ODC1 SRPK1 ZBTB44 HINT1 H2AX TSG101 GSTM3 TRAPPC5 VCX ACADVL CGGBP1 UBE2E3 CFAP36 MIS18A H2BC11 BBIP1 PIGP HNRNPUL1 PSMG1 BRD2 LRRCC1 TMX4 EIF4G2 NDUFB5 METTL23 DPCD CFAP53 LCOR PAGE2B SACK1D DDIT3 TIMP1 GARIN4 PCBP2 PAGE5 PENK IGFBP7 SPATA6 IAH1 CALR PSMC5 CLPB PCM1 H3-3B PLK2 CFAP300 C5orf24 RSPH1 NDUFS3 GPATCH8 DDX4 SGO2 CCDC110 ARLN BAZ1A SMARCA4 DNAAF3 PGAM2

Column: mmc4.xlsx-Pachytene-Table_S3_Differential_expression_analysis_results
Caption: level between all the identified cell types, we performed differential gene expression (DGE) analysis (**Table S3**)  Table S3. Differential expression analysis results, related to Figure 2
Genes (610): POU5F2 PGAM2 NUP62 CCDC144A RBP1 AKAP19 THOC3 TUBB2A ARF6 GGTLC2 WASHC3 ACTRT2 SPATA16 PSENEN PNPLA6 SH3RF2 ZMYM2 LAP3 TBC1D15 CABYR NICOL1 SLC25A28 MT-ND5 VCF1 TRIM69 MLEC LYL1 KNSTRN MMP24OS CXADR TOP2A MT-CO2 PHF14 CRISP2 CCIN DNAJA1 OVOL1 COMMD8 RPL41 FAAP24 SMCP RPL27 GNAS GARIN5A SSMEM1 H2AJ UPF2 LELP1 IFT22 BOLA3 SCAF11 ATP5F1D CLU PGK2 SYTL2 MZT2B RPLP0 SNRPE IMPA1 TMEM225B VAMP2 VCX3A CRELD2 MRPL51 MRGBP SPACA7 INSL3 ETFRF1 FOS ERICH2 RPL21 PDIA4 TRAPPC3 C11orf71 WFDC3 FAM209B RAD17 SYCP1 ASRGL1 SF3B5 ATP5MC1 TVP23B PDHA2 NACA2 TMEM106B HES6 CIMIP4 TESMIN TEX35 MGAT4D SRSF2 RHEB ZFYVE21 SRRM2 ATP6V1F MRPL28 ABHD1 TMEM70 RBM17 HNRNPR CXXC5 RTF2 CCP110 SPACDR DUT POTEC EHD1 PLK2 ARHGAP9 RPL12 ZFAND5 HINT1 TP53TG3 KLHDC2 CDKN3 SPACA4 CNIH4 UBE2J2 PMS2 MRPS11 BAG5 BPIFA3 PCID2 RPLP1 CFAP276 EPPK1 TMSB4X TCEA2 ANAPC5 SPATA4 SRRT SPACA3 MLF1 MRPS25 RSPH6A MORN5 TNP1 FTCD FAM229A TMA7 SLC2A14 MT-CYB TYSND1 FANK1 PSMA6 CAPNS1 PCBP2 PAM16 FNDC11 COPS3 FAAP20 TP53TG3B IRGC CCS FAAH BANF2 LDHC FHL5 MRPS15 HSP90B1 DYNC2I1 CNPY3 FBXO48 MT-ND3 PPP1R1C KHDRBS1 PPA2 MEA1 CSRP2 CTSF SAC3D1 CFAP90 MRM3 GLUL HOXA7 ERCC1 FAM209A C1orf56 TEX101 RBM25 EIF4G2 CHST1 ARL2 TSACC FUS CCDC83 CIMIP2A MT-ND4L SRSF9 DNAJC5B C16orf82 TMEM258 PRM1 PABPC1 TSSK6 SMARCC2 SMPD2 ZBTB44 ARF1 GK2 ACTL9 RGCC MRPL34 WWOX CXCL16 MYL9 GOLGA8A PCP2 PSMD8 INO80C PET100 UQCC2 HMCES EEF1A1 ATP5MC3 RPL10A PCSK7 RND2 PRSS21 CFAP68 ARHGAP15 TEX38 UBLCP1 ATP6V0B RSPH1 POMZP3 SELENOT CMTM2 NAE1 RPN2 RPN1 COMMD1 MAD2L2 TSPAN16 PRPH PSPH JPT1 PRSS54 MT-ND1 CIMIP6 TRIM36 GYG1 SDF2L1 C10orf62 DYRK3 CAVIN3 TEX12 PDXK CTNNB1 MRFAP1 GGN SBF2 DNAJC4 ETFB ATP2A2 PPP1R7 REXO5 HORMAD1 MT-ND4 PSMC1 DMTF1 TSC22D1 TERF2IP MRPL36 RPL34 MGP GSTA1 XYLT2 SQLE CCNB2 SNRPF RPS8 NDN HNRNPA2B1 TAF10 ANKRD36C BCAP29 GET1 TMEM9B TMCO2 CKLF TEKT2 CCDC70 PFKP PTRH1 GAGE12F LY6K NUDCD3 GTSF1L XKR9 MT-CO1 PER2 AK9 PMM1 TUBA3E SOD1 PTMA C5orf58 EIF4A2 GPAA1 SWI5 CTSL SNRPC HDGFL3 SOX2 NTMT1 CCDC91 HSBP1 ANKRD12 CHIC2 ZNF511 TMEM270 PIWIL1 MRPL21 ZNF318 RPL10L DPY19L2 DKKL1 PILRB ALKBH7 PEBP1 OBSL1 UBE2C RPL38 SPATA19 RPS28 GOLGA8B MT-CO3 TP53RK ACRBP ADO ATP6V1G1 PKMYT1 HMGB4 SIGLECL1 DNAJA4 UQCR11 DNAAF8 SLC25A31 SFMBT1 DDX17 ATP23 MT-ATP6 IGLL1 PIGN MGAT2 ODF2 C4orf46 NUPR2 PPP1R36 SEC61G LSM8 NBPF9 RETREG2 GAPDHS TMEM107 PRKACG SCYL1 ROPN1B GLIPR1L1 NRIP3 TRIM28 BTG3 NT5C3B UBL4B YIPF6 YBX1 ACTL7A MALSU1 C5orf15 TMED2 CCDC110 RPS2 IQCF1 IQCF2 SRSF11 ANKRD20A1 MRPS9 MTA1 CWC25 FBXL5 TP53I13 DCUN1D1 RPL18A ANTKMT HOATZ NAGK RCN2 RPL27A IGHMBP2 CIRBP MLF2 APOE RPL23A BRD7 EIF6 TRAPPC12 ROPN1L AKAP12 TIMM13 SLTM RPS27 RAB32 PRNP PSMA3 TP53TG3D NEK4 RPL36AL ALKBH5 PFN4 SON TBPL1 PLK1 DNAAF4 PTDSS2 EIF3E C20orf144 CCNA1 SLC25A19 CHST12 RPS23 DNAJB8 STT3B TMSB10 ITM2B ORC4 PKIG TRA2B UBE2S RAN MYG1 LRRC34 HPSE CIAPIN1 TERB2 STUB1 LRRC71 PPIG PXDNL UBL5 TMEM147 CLPB CATSPERZ ACOT13 FAM241A C12orf75 SMG9 PHF11 ARPC5L AQP5 PROCA1 SMARCA4 AZGP1 TMCO5A SOBP GSG1 CANX RPS26 CETN1 JUNB CUTA GSTZ1 RNASEK TCEA1 SPAG6 PTGDS ROPN1 TOMM7 ZC2HC1C C10orf67 EXOSC4 ACTL7B LYPD4 TBCA NOVA1 NBPF1 LARP6 CBLN1 SFPQ TPTE WDR53 NDRG3 SURF1 BOLA2 NBPF12 CETN3 CARHSP1 TEX44 ZDHHC24 TMEM210 ADD3 UQCRQ ARF5 C5orf47 TOMM20 CCDC34 PAFAH1B1 NMNAT3 NME5 RPS17 PFDN6 IFT74 PPP1R2B PNISR KDM5B SPMIP5 SRSF10 GSTO2 SPATA3 NDUFA11 SLC4A8 DHRS4 POLR3H EIF4EBP3 LUC7L3 DPCD IFT57 RPL37 TPPP2 PRDX5 ISOC2 ANKRD62 ATP6V0D1 RPL22 S100A6 FMC1 MAPT IL13 KLB SRSF1 ZFP91 PGBDF RFX4 MVD BRD10 OAZ3 TTC3 PTBP2 PHF1 RAB28 RNF114 IGFBP7 EIF5AL1 RAB3B MT-ND2 TSSK2 CCDC196 H1-7 MAPK13 CHD9 TMEM247 PSMB6 DESI1 RPS29 HSF5 UBN1 SYNGR4 GARIN1B PRM2 EFCAB10 CBX3 PLIN3 RPL14 TMEM179B AARD DAZL TP53TG3C CD302 SNUPN CFAP97D1 DUSP15 PLEKHF2 HSPB9 OVOL2 ZMYND10 SLBP CYB5D2 ARL6IP1 NSA2 TEX26 KRT72 LDHA RNF151 PACRG LYZL1 SLC49A3 TSTD1 BAZ1A RBBP4 SUGP2 RAE1 TMEM165 HLA-A N4BP2L2 ADSS2 APH1B SRSF12 STRBP PIAS2 HYLS1 B2M FUT8 PDRG1 SLC27A5 EI24 CMTM1 ATF7IP2 DRAP1 TMIGD3 LRWD1

Column: mmc4.xlsx-Diplotene-Table_S3_Differential_expression_analysis_results
Caption: level between all the identified cell types, we performed differential gene expression (DGE) analysis (**Table S3**)  Table S3. Differential expression analysis results, related to Figure 2
Genes (302): BOD1L2 MTA1 SPAG6 POMZP3 NBN CCDC91 GMCL2 TSSK6 FBXL5 CLPB GARIN5A TMSB10 PSPH MRM3 MISFA MRPS9 C12orf57 POLD4 PRM2 LELP1 PDRG1 ACTRT2 CTSF CARHSP1 DRAP1 SH3RF2 PEBP1 THOC3 BTG1 LRRC73 MRPL17 MTX1 SYCP2 PACRG CIMIP4 ZFP91 DUSP22 ELAVL1 KDELR2 TMEM210 SPATA3 TMEM270 RPS29 CKS2 INSL3 RPL38 PFKP FAAH B2M SNAPC1 NUPR2 DCN RPL37 RETREG2 CHKA EIF4EBP3 SDF4 SNX16 MRPS11 TOMM7 PSIP1 CFAP97D1 C10orf62 MGAT4D TP53TG3D ARL3 MT-ATP6 IGFBP6 SFMBT1 SOD2 SNRPB2 DNAJC5B ZNF385D SWI5 LIAT1 GFUS PALLD SON DNAJA4 BANF2 PRM1 DCUN1D1 RPL12 EHD1 TYSND1 ACTL9 C16orf82 HMGB4 LRRC71 ACTB TMEM225B WFDC3 CREB3 FOS IGFBP7 HSF1 TMSB4X IQCF1 RPS4X CYB5R2 PDHA2 MFSD6L GET1 CAPZA3 IRGC EFCAB10 RPL41 KRT72 UBE2I HDIP1 RAN FAM209B HSF5 SLC27A5 PROCA1 NUDT4 GALNT3 TP53TG3 PHF11 GKAP1 LEMD1 NMB SMAP1 CFD GSG1 MT-ND5 PTMA CIAPIN1 PHF20L1 ZNF821 KGD4 COX6C TEX38 CALM3 C15orf61 NXN ART5 ESR2 MRPL21 ATF7IP2 TUBB2A OAZ3 RNH1 HPSE H1-7 ROPN1 GLIPR1L1 TMA7 TEX44 SPACA9 ETFB FAAP20 MTFR1L SIGLECL1 SPATA19 FNDC8 DNAJC4 TMX4 TRIM28 TPPP2 GAGE12F FMC1 KANK3 MRPS30 MLEC TMCO5A BPIFA3 SOX18 TSSK2 GGTLC2 MYL9 ACR MAPT FHL5 VCX3A PXDNL F12 C12orf75 DUSP15 SLC35E4 ZFAND4 XYLT2 PTGDS CCNY CCT3 UBL4B TP53TG3B PPP3CC GLUL MT-CO2 CCDC34 PRPS1L1 TKTL2 LYL1 TXNL4A RNF139 SLC1A5 CBARP CFAP210 MMP24OS RPS26 RPS27 RSL24D1 PMPCB PDCD5 TSPAN16 TOMM5 CD302 DPY19L2 NKAPL FTH1 TEX35 COMMD6 TRIM36 GTSF1L ERICH2 SMCP RPL34 RPL21 GARIN1B MRPS17 TCEA2 DNAJB9 CCDC70 RTRAF UXT CNTRL FAM229A YBX3 MTDH MT-ND2 HNRNPH1 ITM2B GULP1 MT-CO1 CIMIP6 TUBA3E KIF5B H2AX RCN2 RNF151 RPS2 UBE2S SPMIP5 APOE MED26 MT-ND1 CHURC1 PCP2 TSKS ECRG4 SPACA4 PABPC1 ACTL7A HDGFL1 TXNL1 SLIRP MT-ND4 RBP7 VIM COPS3 GAPDHS PIGH KRT10 RPLP1 ASRGL1 SPATA9 PIAS2 CIMIP2A MRPL13 ARL6IP1 RAB32 TIPRL PSMF1 MICOS13 MRFAP1 S100A6 FTCD RANBP1 NDUFA3 FAM209A SPACA3 HMCES CCDC196 RPL18A UBL5 TEX47 TESMIN TNP1 VPS8 LOC102724594 CRISP2 KDM1A RPL10 GLRX3 LGALS1 ADO YBX1 SPMIP9 MT-CO3 MORF4L2 DNAJB8
